Paper: PMC10333068
Source: Rummagene, which extracts columns of genes from supplementary tables. Genes are given as human symbols even where the study used another organism, and not in the table's order.

Column: aging-15-204752-s003.xlsx-Sheet1-Supplementary_Table_3_Survival_analysis_of_all_the_marker_genes
Caption: genes provide molecular insight into the function of specific cell types in LUAD pathology (**Supplementary Table 3**)
Genes (637): ABCC3, ACKR1, ACP5, ACTB, ACTG1, ADIRF, ADRB2, AEBP1, AGER, AGR2, AGR3, AHNAK, AHSA1, AIF1, AKAP12, AKAP13, AKR1C1, AKR1C2, ALDH1A1, ALDH2, ALDH3A1, ALDOA, ALOX5AP, ALPL, ANKRD1, ANKRD28, ANKRD29, ANKRD37, ANTXR1, ANXA1, ANXA2, ANXA3, ANXA4, APOC1, APOE, AQP1, AQP3, AQP4, AREG, ARGLU1, ARHGEF26, ARPC1B, ASAH1, ATF3, ATP1B1, ATP2A2, ATP2B1, ATP6V1C2, B2M, BACE2, BAG3, BASP1, BCAM, BCAS2, BCL2A1, BIRC3, BLVRB, BNIP3, BST2, BTG1, C1QA, C1QB, C1QC, C4BPA, CA2, CA9, CACYBP, CADM1, CALM2, CAPG, CAPS, CAPSL, CARD16, CAT, CAV1, CAV2, CCL13, CCL17, CCL18, CCL20, CCL4, CCL4L2, CCR7, CD14, CD151, CD1B, CD1E, CD24, CD27, CD37, CD44, CD52, CD55, CD68, CD69, CD74, CD79A, CD79B, CD83, CD9, CDH11, CDKN1C, CEACAM5, CEACAM6, CEBPD, CES1, CFAP144, CFD, CHCHD2, CHORDC1, CHRNA5, CIRBP, CIT, CITED2, CKB, CKLF, CKS2, CLDN18, CLIC3, CLIC6, CLPTM1L, CLU, CMBL, CMC1, CMTM6, CNPY2, COL10A1, COL1A1, COL1A2, COL3A1, COL4A1, COL4A3, COL5A2, COL6A3, COL8A1, COL9A2, COMMD6, COTL1, COX6B1, COX7C, CP, CPE, CPM, CRELD2, CREM, CRIP1, CRLF1, CRTAM, CRYAB, CST6, CTHRC1, CTLA4, CTSC, CTSE, CTSS, CTSW, CTSZ, CXCL13, CXCL16, CXCL2, CXCL3, CXCL8, CXCR4, CYB5A, CYP4B1, CYSTM1, DAPK2, DBI, DDX21, DEDD2, DENND3, DNAAF1, DNAJA1, DNAJA4, DNAJB1, DNAJB4, DNAJB6, DST, DUSP1, DUSP23, DUSP4, DUSP5, DYNLL1, DYNLT1, EDN1, EEF1A1, EEF1A2, EEF1D, EEF2, EFEMP1, EFHC1, EFNA1, EGR1, EIF4A3, EIF5, ELL2, EMP1, EMP2, EMP3, ENTPD1, EPAS1, EPHX1, ERO1B, ERP29, EVL, EZR, FABP4, FABP5, FABP6, FAM167B, FAM217B, FAM3B, FAM3C, FASN, FCGR2B, FCGR3A, FGFBP2, FKBP2, FKBP4, FOLR1, FOS, FOSB, FSTL3, FTH1, FTL, FXYD3, GADD45B, GAPDH, GAS6, GBP2, GEM, GJA1, GKN2, GNAS, GPBP1, GPR183, GPRC5A, GPX2, GPX3, GUK1, GYPC, GZMH, HAVCR2, HBEGF, HELZ2, HERPUD1, HMGB3, HOPX, HSD17B13, HSD17B6, HSP90AA1, HSP90AB1, HSP90B1, HSPA1A, HSPA1B, HSPA6, HSPA8, HSPB1, HSPD1, HSPE1, HSPG2, HSPH1, ICAM1, ID1, ID2, ID3, IDI1, IER2, IFI27, IFI6, IFITM3, IFNG, IFT57, IGFBP2, IGFBP5, IGFBP6, IGFBP7, IL1B, IL32, IL7R, IMPA2, IRF8, ISG15, ISLR, ITM2B, ITM2C, JUN, JUNB, KCNK1, KLF2, KLF4, KLF6, KLK11, KLRB1, KLRG1, KRT17, KRT18, KRT19, KRT7, KRT8, LAG3, LAMB3, LCN2, LGALS1, LGALS2, LGALS3, LGALS3BP, LGALS4, LGSN, LIPA, LMNA, LMO7, LPIN2, LRRIQ1, LRRK2, LST1, LUM, LY6E, LY9, LYZ, MAD1L1, MAFB, MAFF, MANF, MARCKS, MARCKSL1, MCL1, MDK, MFAP2, MFAP4, MGLL, MGP, MGST3, MIF, MMP11, MMP2, MRPL18, MRPS31, MS4A2, MS4A7, MS4A8, MSLN, MSMB, MT1E, MT1G, MT1X, MT2A, MTSS1, MUC1, MUC13, MUC5AC, MUC5B, MUC6, MYADM, MYL12A, MYL9, MYO10, MYO1F, N4BP2L2, NAAA, NABP1, NAP1L1, NBEAL1, NCKAP5, NDUFA1, NDUFB1, NELFCD, NENF, NEU1, NFKB1, NKG7, NME4, NPC2, NQO1, NR4A1, NR4A2, NR4A3, NTM, NUPR1, OCIAD2, ODC1, OLR1, OS9, P4HB, PAG1, PBXIP1, PCP4, PCSK1N, PCSK2, PDCD6, PDIA3, PDIA4, PDLIM1, PDLIM2, PEBP1, PEBP4, PERP, PGC, PHACTR1, PHLDA1, PHLDA2, PIGR, PIM3, PKM, PKP1, PLA2G1B, PLA2G2A, PLAC8, PLAUR, PLD3, PLIN2, PLLP, PLVAP, PMAIP1, PNISR, PNRC1, POLR3H, POSTN, POU2F2, PPDPF, PPIB, PPIF, PPP1R14A, PPP1R14B, PPP1R15A, PPP1R2, PRELID3B, PRF1, PRRG4, PRRX1, PSCA, PSMA7, PTGES3, PTMA, PTMS, PTP4A1, RAB11FIP1, RAB31, RAMP1, RARRES2, RASD1, RBP1, RBPJ, REG4, REL, RGCC, RGS1, RGS10, RGS13, RGS2, RHOBTB3, RNASE1, RNASET2, RORA, RP1, RPL15, RPL17, RPL18A, RPL22, RPL22L1, RPL23A, RPL27, RPL31, RPL32, RPL34, RPL35A, RPL36, RPL36A, RPL37, RPL37A, RPL38, RPL39, RPL41, RPL5, RPLP2, RPS10, RPS12, RPS16, RPS17, RPS19, RPS2, RPS20, RPS21, RPS23, RPS25, RPS26, RPS27, RPS27L, RPS28, RPS29, RPS3A, RPS4Y1, RPS6, RPS8, RSPH1, RSRP1, RTKN2, S100A10, S100A11, S100A4, S100A6, S100A8, S100A9, S100B, S100P, SAMSN1, SARAF, SAT1, SCEL, SCGB1A1, SCGB3A1, SDCBP, SDF2L1, SDHA, SDR16C5, SEC61G, SERF2, SERPINF1, SERPINH1, SERTAD1, SESTD1, SFRP2, SFTA2, SFTPA1, SFTPA2, SFTPB, SFTPC, SFTPD, SH3BGRL3, SLC12A2, SLC12A7, SLC16A14, SLC18A2, SLC25A5, SLC2A3, SLC34A2, SLC39A8, SLPI, SMCHD1, SMIM14, SMIM22, SNTN, SNX2, SOD1, SOD2, SOD3, SPINK1, SPINK4, SPINK5, SPN, SPOCK2, SPP1, SPRY1, SPTSSA, SQSTM1, SRGN, SRSF3, SSR4, STIP1, STK4, STX16, STXBP2, SUSD2, TAC4, TACC1, TACSTD2, TAGLN2, TCN1, TCP1, TESC, TFF1, TFF2, TFF3, TFPI, TFPI2, TGFBI, THBS2, THY1, TIMP1, TIMP3, TM4SF4, TM4SF5, TMED3, TMEM176A, TMEM176B, TMEM190, TMSB10, TNFRSF12A, TNFRSF9, TNNC1, TPI1, TPPP3, TPT1, TREM2, TSC22D1, TSC22D3, TSPAN13, TSPAN8, TSPO, TTLL7, TUBA1A, TUBA1B, TUBA4A, TUBB4B, TXN, TXNDC17, TXNIP, TXNRD1, TYMP, TYROBP, UBA52, UBB, UBC, UBL5, UGDH, UPK3B, UQCR11, UQCRH, UQCRHL, UQCRQ, VAMP5, VCAM1, VCAN, VIM, VMO1, VSIG4, VWA1, WFDC2, WFS1, YPEL5, ZFAND2A, ZFAND5, ZFP36L1, ZFP36L2, ZMYND10, ZNF331, ZNF90

Column: aging-15-204752-s002.xlsx-Sheet1-Unnamed_2
Caption: marker genes was cytotoxic T cell, with 159 marker genes and 7614 cells (20.6%) (**Supplementary Table 2**)
Genes (657): ABCC3, ACKR1, ACP5, ACTB, ACTG1, ADIRF, ADRB2, AEBP1, AGER, AGR2, AGR3, AHNAK, AHSA1, AIF1, AKAP12, AKAP13, AKR1C1, AKR1C2, ALDH1A1, ALDH2, ALDH3A1, ALDOA, ALOX5AP, ALPL, ANKRD1, ANKRD28, ANKRD29, ANKRD37, ANTXR1, ANXA1, ANXA2, ANXA3, ANXA4, APOC1, APOE, AQP1, AQP3, AQP4, AREG, ARGLU1, ARHGEF26, ARPC1B, ASAH1, ATF3, ATP1B1, ATP2A2, ATP2B1, ATP5F1E, ATP5ME, ATP5MK, ATP6V1C2, B2M, BACE2, BAG3, BASP1, BCAM, BCAS2, BCL2A1, BIRC3, BLVRB, BNIP3, BST2, BTG1, C1QA, C1QB, C1QC, C4BPA, CA2, CA9, CACYBP, CADM1, CALM2, CAPG, CAPS, CAPSL, CARD16, CAT, CAV1, CAV2, CAVIN1, CAVIN2, CCL13, CCL17, CCL18, CCL20, CCL4, CCL4L2, CCR7, CD14, CD151, CD1B, CD1E, CD24, CD27, CD37, CD44, CD52, CD55, CD68, CD69, CD74, CD79A, CD79B, CD83, CD9, CDH11, CDKN1C, CEACAM5, CEACAM6, CEBPD, CES1, CFAP144, CFD, CHCHD2, CHORDC1, CHRNA5, CIBAR2, CIRBP, CIT, CITED2, CKB, CKLF, CKS2, CLDN18, CLIC3, CLIC6, CLPTM1L, CLU, CMBL, CMC1, CMTM6, CNPY2, COL10A1, COL1A1, COL1A2, COL3A1, COL4A1, COL4A3, COL5A2, COL6A3, COL8A1, COL9A2, COMMD6, COTL1, COX6B1, COX7C, CP, CPE, CPM, CRELD2, CREM, CRIP1, CRLF1, CRTAM, CRYAB, CST6, CTHRC1, CTLA4, CTSC, CTSE, CTSS, CTSW, CTSZ, CXCL13, CXCL16, CXCL2, CXCL3, CXCL8, CXCR4, CYB5A, CYP4B1, CYSTM1, DAPK2, DBI, DDX21, DEDD2, DENND3, DNAAF1, DNAJA1, DNAJA4, DNAJB1, DNAJB4, DNAJB6, DST, DUSP1, DUSP23, DUSP4, DUSP5, DYNLL1, DYNLT1, EDN1, EEF1A1, EEF1A2, EEF1D, EEF2, EFEMP1, EFHC1, EFNA1, EGR1, EIF4A3, EIF5, ELAPOR1, ELL2, ELOB, EMP1, EMP2, EMP3, ENTPD1, EPAS1, EPHX1, ERO1B, ERP29, EVL, EZR, FABP4, FABP5, FABP6, FAM167B, FAM217B, FAM3B, FAM3C, FASN, FCGR2B, FCGR3A, FGFBP2, FKBP2, FKBP4, FOLR1, FOS, FOSB, FSTL3, FTH1, FTL, FXYD3, GADD45B, GAPDH, GAS6, GBP2, GEM, GFUS, GJA1, GKN2, GNAS, GPBP1, GPR183, GPRC5A, GPX2, GPX3, GUK1, GYPC, GZMH, H1-0, H1-2, H3-3B, H4C3, HAVCR2, HBEGF, HELZ2, HERPUD1, HMGB3, HOPX, HSD17B13, HSD17B6, HSP90AA1, HSP90AB1, HSP90B1, HSPA1A, HSPA1B, HSPA6, HSPA8, HSPB1, HSPD1, HSPE1, HSPG2, HSPH1, ICAM1, ID1, ID2, ID3, IDI1, IER2, IFI27, IFI6, IFITM3, IFNG, IFT57, IGFBP2, IGFBP5, IGFBP6, IGFBP7, IL1B, IL32, IL7R, IMPA2, IRF8, ISG15, ISLR, ITM2B, ITM2C, JPT1, JUN, JUNB, KCNK1, KLF2, KLF4, KLF6, KLK11, KLRB1, KLRG1, KRT17, KRT18, KRT19, KRT7, KRT8, LAG3, LAMB3, LCN2, LGALS1, LGALS2, LGALS3, LGALS3BP, LGALS4, LGSN, LIPA, LMNA, LMO7, LPIN2, LRRIQ1, LRRK2, LST1, LUM, LY6E, LY9, LYZ, MAD1L1, MAFB, MAFF, MANF, MARCKS, MARCKSL1, MCL1, MDK, MFAP2, MFAP4, MGLL, MGP, MGST3, MIF, MMP11, MMP2, MRPL18, MRPS31, MS4A2, MS4A7, MS4A8, MSLN, MSMB, MT1E, MT1G, MT1X, MT2A, MTSS1, MUC1, MUC13, MUC5AC, MUC5B, MUC6, MUCL3, MYADM, MYL12A, MYL9, MYO10, MYO1F, N4BP2L2, NAAA, NABP1, NAP1L1, NBEAL1, NCKAP5, NDUFA1, NDUFB1, NELFCD, NENF, NEU1, NFKB1, NKG7, NME4, NOP53, NPC2, NQO1, NR4A1, NR4A2, NR4A3, NTM, NUPR1, OCIAD2, ODC1, OLR1, OS9, OTULINL, P4HB, PAG1, PBXIP1, PCP4, PCSK1N, PCSK2, PDCD6, PDIA3, PDIA4, PDLIM1, PDLIM2, PEBP1, PEBP4, PERP, PGC, PHACTR1, PHLDA1, PHLDA2, PIGR, PIM3, PKM, PKP1, PLA2G1B, PLA2G2A, PLAAT4, PLAC8, PLAUR, PLD3, PLIN2, PLLP, PLVAP, PMAIP1, PNISR, PNRC1, POLR3H, POSTN, POU2F2, PPDPF, PPIB, PPIF, PPP1R14A, PPP1R14B, PPP1R15A, PPP1R2, PRELID3B, PRF1, PRRG4, PRRX1, PSCA, PSMA7, PTGES3, PTMA, PTMS, PTP4A1, RAB11FIP1, RAB31, RAMP1, RARRES2, RASD1, RBP1, RBPJ, REG4, REL, RGCC, RGS1, RGS10, RGS13, RGS2, RHOBTB3, RIPOR2, RNASE1, RNASET2, RORA, RP1, RPL15, RPL17, RPL18A, RPL22, RPL22L1, RPL23A, RPL27, RPL31, RPL32, RPL34, RPL35A, RPL36, RPL36A, RPL37, RPL37A, RPL38, RPL39, RPL41, RPL5, RPLP2, RPS10, RPS12, RPS16, RPS17, RPS19, RPS2, RPS20, RPS21, RPS23, RPS25, RPS26, RPS27, RPS27L, RPS28, RPS29, RPS3A, RPS4Y1, RPS6, RPS8, RSPH1, RSRP1, RTKN2, S100A10, S100A11, S100A4, S100A6, S100A8, S100A9, S100B, S100P, SAMSN1, SARAF, SAT1, SCEL, SCGB1A1, SCGB3A1, SDCBP, SDF2L1, SDHA, SDR16C5, SEC61G, SELENOP, SERF2, SERPINF1, SERPINH1, SERTAD1, SESTD1, SFRP2, SFTA2, SFTPA1, SFTPA2, SFTPB, SFTPC, SFTPD, SH3BGRL3, SLC12A2, SLC12A7, SLC16A14, SLC18A2, SLC25A5, SLC2A3, SLC34A2, SLC39A8, SLPI, SMCHD1, SMIM14, SMIM22, SNTN, SNX2, SOD1, SOD2, SOD3, SPINK1, SPINK4, SPINK5, SPN, SPOCK2, SPP1, SPRY1, SPTSSA, SQSTM1, SRGN, SRSF3, SSR4, STIP1, STK4, STX16, STXBP2, SUSD2, TAC4, TACC1, TACSTD2, TAGLN2, TCN1, TCP1, TESC, TFF1, TFF2, TFF3, TFPI, TFPI2, TGFBI, THBS2, THY1, TIMP1, TIMP3, TM4SF4, TM4SF5, TMED3, TMEM176A, TMEM176B, TMEM190, TMSB10, TNFRSF12A, TNFRSF9, TNNC1, TPI1, TPPP3, TPT1, TREM2, TSC22D1, TSC22D3, TSPAN13, TSPAN8, TSPO, TTLL7, TUBA1A, TUBA1B, TUBA4A, TUBB4B, TXN, TXNDC17, TXNIP, TXNRD1, TYMP, TYROBP, UBA52, UBB, UBC, UBL5, UGDH, UPK3B, UQCR11, UQCRH, UQCRHL, UQCRQ, VAMP5, VCAM1, VCAN, VIM, VMO1, VSIG4, VWA1, WFDC2, WFS1, YPEL5, ZFAND2A, ZFAND5, ZFP36L1, ZFP36L2, ZMYND10, ZNF331, ZNF90
